Paper: PMC5755786
Source: Rummagene, which extracts columns of genes from supplementary tables. Genes are given as human symbols even where the study used another organism, and not in the table's order.

Column: pone.0190525.s001.xlsx-Arkusz1-Unnamed_1
Caption: KRAS, HRAS, NRAS, MEK1, PIK3CA, BRAF and PTEN genes according to the manufacturer’s protocol (**S1 Appendix**)  FLT3 Pathway Mutation PCR Array (SABiosciences, Qiagen) results.(XLSX)  Click here for additional data file
Genes (9): AKT1, BRAF, FLT3, HRAS, KRAS, MAP2K1, NRAS, PIK3CA, PTEN
